Paper: PMC4017678
Source: Rummagene, which extracts columns of genes from supplementary tables. Genes are given as human symbols even where the study used another organism, and not in the table's order.

Column: MSB-10-3-722.nxml--IPLS_source
Caption: Utilizing the recently published (ENCODE Project Consortium & others, 20**1**)  Top DNA replication timing predicting initiation probability landscape (IPLS) sourcesDnaseDgfCCNT2JunDFaireSeqZNF384CORESTCEBPBMAZTBLR1eGFP‐JunDZNF‐MIZD‐CP1H3K9acBH3K4me2HCFC1UBTFHMGN3BHLHE40TBPDnaseSeqH3K4me1
Genes (11): BHLHE40, CCNT2, CEBPB, HCFC1, HMGN3, MAZ, RCOR1, TBL1XR1, TBP, UBTF, ZNF384
